Paper: PMC4628622
Source: Rummagene, which extracts columns of genes from supplementary tables. Genes are given as human symbols even where the study used another organism, and not in the table's order.

Column: 439_2015_1602_MOESM7_ESM.xlsx-Supplementary_Table_1-Gene
Caption: Supplementary material 7: Table S2 Table of shared predicted non-synonymous and synonymous variants after in-house database filtering. (XLSX 13 kb)
Genes (15): ACTN3, ANO1, CEP63, DNAJC11, GET4, INTS5, NXF1, PAQR9, PLCB3, PPFIA1, RNF152, SNED1, TNRC18, TPCN2, ZNF507

Column: 439_2015_1602_MOESM6_ESM.xlsx-filtered_283_SNPs_inclSynonymou-Gene
Caption: Supplementary material 6: Table S1 Table of predicted variants shared among affected individuals using exome sequencing. (XLSX 35 kb)
Genes (199): A2ML1, ABCB5, ADAMTS7, ADAMTSL1, ADGRL4, AGXT, AKAP19, ANO1, AOX1, ARHGEF28, ARSB, ATRN, BAD, BAZ2A, BEGAIN, BMPER, BRPF3, CASP8AP2, CATSPER1, CC2D1A, CD5, CEP63, CHST12, CINP, CKAP2, CLMN, CLN5, CMTM5, CNOT12, COL4A1, CST1, CST6, CYP2F1, CYP4F12, D2HGDH, DDX27, DENND3, DENND4C, DNAH11, DNAJC11, DSP, DUSP22, EPPK1, ERBB3, ERN2, F2, FAM20C, FANCI, FBN3, FBXW10, FLRT1, FMN1, FOLR3, FREM1, FRY, GET4, GLYATL3, GM2A, GMPPA, GPX8, GSTA1, H6PD, HADHA, HADHB, HAUS6, HAUS8, HEATR1, HIBADH, HIF3A, HNRNPA1L2, HNRNPU, HSPB3, HUS1B, INPP1, INSYN2B, INTS15, INTS5, IP6K3, ITPRID1, KCNK15, KIF26B, KRT4, KRT5, KRT76, KRT8, KRT83, LGMN, LLGL1, LLGL2, LNX2, LPXN, LRP1, LRP2BP, LRP4, LRRC74A, MADD, MAP1A, MAP2K3, MICALL2, MON2, MROH5, MUC16, MUC20, MYH4, MYH6, MYL6, MYO3B, NBPF10, NEU3, NEU4, NLRP4, NLRP5, NLRP7, NR1H3, NR4A1, NR4A3, NT5E, NWD1, OR10H2, OR10H3, OR10H5, OR2H2, OR5K3, OR7A17, OR7G2, OR8U3, OTOR, P2RX3, PAQR9, PARP4, PATL1, PCDH7, PCNX2, PDS5B, PDXDC1, PER3, PITPNM3, PITRM1, PKD1L1, PLCB3, PLEC, PRIM2, PSCA, PYGM, RADIL, RANBP9, RAPH1, RHOD, RIMKLB, RNF111, RNF152, RSL24D1, SDK1, SERPINB13, SERPINB3, SERPINB8, SETD9, SIGLEC1, SIPA1, SLC1A5, SLC39A4, SLC52A3, SLCO2A1, SNAPC3, SNED1, SOCS6, SSRP1, SUGP2, TBC1D12, TCIRG1, TECPR2, THSD7A, TMEM44, TMEM94, TNRC18, TNS1, TNS2, TP53BP1, TPCN2, TRIM49, TTC28, TTYH2, UGT2B15, USP15, USP22, WDR25, XRN1, ZBTB49, ZDHHC11, ZDHHC21, ZNF16, ZNF283, ZNF33B, ZNF366, ZNF407, ZNF493, ZNF85, ZNFX1, ZSCAN29
